Paper: PMC3259104
Source: Rummagene, which extracts columns of genes from supplementary tables. Genes are given as human symbols even where the study used another organism, and not in the table's order.

Column: 1471-2407-11-512.nxml--A_K562_Gleevec-treated_group_versus_K562_control_group
Caption: comparisons. In K562 control cells versus HL60 control cells, a total of 855 and 2**1**  Comparison between K562 Gleevec-treated group versus K562 control groupFunctionKEGG JAK STAT SIGNALING PATHWAYST STAT3 PATHWAYB. JAK-STAT Signaling PathwayGene SymbolBCL2L1CISHCCND1SPRED1SOCS1IL6PIK3CGPIM1
Genes (8): CCND1, SOCS1, PIM1, BCL2L1, CISH, PIK3CG, IL6, SPRED1
